Source: Rummagene, which extracts columns of genes from supplementary tables. Genes are given as human symbols even where the study used another organism, and not in the table's order.

Genes (6): CCL3, CXCL9, IL10, IL18, IL6, VEGFA
Column: 41598_2023_Article_35505.pdf-12-High

Paper: PMC10329673
